Gene lists read by software from the paper's tables and supplementary files (Rummagene). Names were converted to human gene symbols, whatever the organism studied; row order is not kept.

Genes (5): BCAM, TFF2, AQP1, TH, TGM1
Column: 41590_2023_1722_MOESM4_ESM.xlsx-Supplementary_Table_6-tissue

Paper: PMC10834370
